Paper: PMC12129022
Source: Rummagene, which extracts columns of genes from supplementary tables. Genes are given as human symbols even where the study used another organism, and not in the table's order.

Column: Supplemental_Table_S4.xlsx-vertebrate_mammalian_RefSeq_LIN-Unnamed_1
Genes (6): ERVFC1 MYL4 NUP42 RFX5 UNC13C USP4
